Gene lists read by software from the paper's tables and supplementary files (Rummagene). Names were converted to human gene symbols, whatever the organism studied; row order is not kept.

Genes (8): ATG7, CDKN2A, GATA4, METTL3, MMRN1, MSC, PUM1, TLR4
Column: medi-103-e37611-s001.docx-0-Abbreviations_1

Paper: PMC11049721
